Paper: PMC10568484
Source: Rummagene, which extracts columns of genes from supplementary tables. Genes are given as human symbols even where the study used another organism, and not in the table's order.

Column: fchem-11-1259435.nxml--Gene_Target
Caption: summarization of the diseases with their associated genes and clinical trials is described in **Table 2**  Diseases and their associated genes in the CRISPR/Cas 9 therapeutic approachHBBCEP290USH2ATTRDMDCFTRCCR5PCSK9DMD, PF
Genes (8): TTR, USH2A, DMD, PCSK9, HBB, CFTR, CCR5, CEP290
